Gene lists read by software from the paper's tables and supplementary files (Rummagene). Names were converted to human gene symbols, whatever the organism studied; row order is not kept.

Genes (11): C5 CCL2 CCL3 CCL4 CXCL1 CXCL12 CXCL13 CXCL2 IL6 TIMP1 TREM1
Column: microorganisms-08-00709.nxml--Markers
Caption: shown encircled in Figure 2C. The results of this semi-quantitative analysis are summarized in **Table 1**  Differential expression of cytokines, chemokines, and other inflammatory markers, as a result of air-pouch exposure to L. paracasei K5IL-1αIL-1βIL-1rαIL-16IL-6C5aCCL2CCL3CCL4CCL12IFN-γsICAM-1CXCL1CXCL2CXCL12CXCL13G-CSFM-CSFTIMP-1TREM-1

Paper: PMC7284587
